Paper: PMC13507129
Source: Rummagene, which extracts columns of genes from supplementary tables. Genes are given as human symbols even where the study used another organism, and not in the table's order.

Column: v1.xml-Table_1-Gene
Genes (8): LDLR POLN NAA15 TCF12 YLPM1 CCNE2 CYSTM1 SORCS3

Column: 41467_2026_75569_MOESM1_ESM.pdf-0-Gene
Genes (10): YLPM1 NAA15 SORCS3 MIB1 CYSTM1 CCNE2 POLN LDLR TCF12 PTEN

Column: 41467_2026_75569_MOESM3_ESM.xlsx-SD1-Unnamed_4
Genes (14): PROC CFTR CCNE2 TTN LDLR LMNA PKD1 ACVRL1 FBN1 MYBPC3 PROS1 PKD2 CYSTM1 POLN

Column: 41467_2026_75569_MOESM3_ESM.xlsx-SD2-Unnamed_3
Genes (27): ABCA1 LPL ANGPTL4 MC4R ANGPTL8 SLTM NR1H3 APOB GCK GIGYF1 PCSK9 LCAT APOC3 TTN TET2 LDLR CETP APOA5 PPARG SORCS3 TCF12 CD36 MIB1 YLPM1 NAA15 PTEN ANGPTL3

Column: 41467_2026_75569_MOESM5_ESM.pdf-3-CYSTM1
Genes (10): TCF12 LDLR SORCS3 NAA15 PTEN POLN YLPM1 CCNE2 MIB1 PPARG
